Paper: PMC5025055
Gene lists read by software from the paper's tables and supplementary files (Rummagene). Names were converted to human gene symbols, whatever the organism studied; row order is not kept.

Column: pone.0163035.s012.xlsx-Sheet1-Unnamed_0
Caption: Reagent (Invitrogen, 13778150) according to the manufacturer’s protocol. The siRNA sequences are listed in **S1 Table**  Sequences of gene-specific PCR primers and small interfering RNA oligonucleotides.(XLSX)  Click here for additional data file
Genes (30): ABCA8, ACTB, APLN, BEND7, CDH13, CLK1, CTSV, DENND2D, E2F1, ELOVL2, ETFRF1, FN1, GCNA, GSN, HAPLN1, HAS1, HMOX1, HOXA13, IFI16, MAOA, MCM7, NCAM2, NDC1, PTGFR, RAB3D, RELL1, RFLNB, SKA3, TJP2, TLN2
